Source: Rummagene, which extracts columns of genes from supplementary tables. Genes are given as human symbols even where the study used another organism, and not in the table's order.

Genes (68): ACOXL, ALDH1A2, AQP9, ARFGEF3, ARHGEF15, BLK, CALB2, CCN6, CD24, CD300LF, CD3G, CD8B, CDK15, CIBAR2, CLEC10A, COL19A1, CREG2, CTLA4, DOC2B, ESYT3, FCGR3B, FCRL1, FCRL2, FCRL5, FFAR2, FLT4, FOXC2, GCSAML, GPR171, GZMM, HCAR3, HOXC6, HOXC9, IGDCC4, IL33R, IRX3, JSRP1, KCNJ15, KLRK1, KRT19, LCN6, LHX6, LILRB2, LRRC25, MFAP4, MS4A2, MYCT1, NOVA2, NPR1, P2RY13, PAX5, PCDH18, POU2AF1, RSAD2, SH2D1A, SH3GL2, SIGLEC1, SIGLEC15, SIGLEC9, SOX17, TLR8, TM4SF18, TNFRSF13B, TNFRSF17, TPSD1, VPREB3, ZAP70, ZNF831
Column: Table3.xlsx-Sheet1-Supplementary_Table_3_Marker_genes_for_major_cell-type_annotation; Table3.xlsx-Sheet1-Unnamed_7

Genes (61): ADGRE5, ALCAM, ANXA1, APP, BTLA, CALCR, CD22, CD226, CD274, CD40, CD46, CD48, CD6, CD80, CD86, CD99, CRYGC, EGF, ENTPD1, F11R, FASLG, FCER2, FN1, GRN, HGF, IGF1, IL10, IL16, IL1A, IL2, IL4, IL6, ITGB2, LTA, MIF, MPZ, NAMPT, NCAM1, OSM, PDCD1LG2, PECAM1, PROS1, PTN, PTPRC, PTPRM, SELE, SELPLG, SEMA3B, SEMA3F, SPP1, THBS1, THY1, TIGIT, TNF, TNFRSF8, TNFRSF9, TNFSF10, TNFSF12, TNFSF13B, TNFSF14, VEGFA
Column: Table7.xlsx-ST7C_Pathway_probability-Unnamed_1

Paper: PMC13541710
